Paper: PMC5947523
Source: Rummagene, which extracts columns of genes from supplementary tables. Genes are given as human symbols even where the study used another organism, and not in the table's order.

Column: CPT-103-854.nxml--Unnamed_0
Caption: Of a total of 1,067 drugs, 6 CYP1A**2**  Mean and range of R_CLunbound or R_CLtotal from CKD studiesCYP1A2CYP2C8CYP2C9CYP2C19OATPTheoretical lowest R_CLe
Genes (5): CYP1A2, CYP2C19, CYP2C8, CYP2C9, SLCO1A2
